Gene lists read by software from the paper's tables and supplementary files (Rummagene). Names were converted to human gene symbols, whatever the organism studied; row order is not kept.

Genes (8): SLC1A3, LDHA, SLC16A7, SLC1A2, LDHB, BSG, SLC16A1, CHRNA7
Column: 41598_2022_Article_6637.nxml--Gene
Caption: was extracted from tissue by homogenization in Trizol Reagent and separated by centrifugation at 1**2**  mRNA primersBSGCHRNA7LDHALDHBSLC1A2SLC1A3SLC16A1SLC16A7

Paper: PMC8854608
